Gene lists read by software from the paper's tables and supplementary files (Rummagene). Names were converted to human gene symbols, whatever the organism studied; row order is not kept.

Genes (793): PDLIM5, ACAT1, SQSTM1, NT5E, LUC7L3, KPRP, MAGT1, RNPS1, GCN1, RRP12, MATR3, KMT2A, NOP2, GSN, RPL10, RRAS, WDR3, PDCD11, TUSC3, CAV2, FBN2, PKM, H2AC4, DYNC1H1, DNAJB6, TGM2, TUBA1B, SMARCA5, RPS23, S100A4, RALY, AP3D1, CUL4A, PLCL1, AHSG, APRT, SCAF1, ITGA5, SYNCRIP, APC, AURKAIP1, WDR74, GFPT1, RPL7L1, GJA1, TUBB, BZW1, LGALS1, PCDHGC3, NOC2L, U2AF1, LMNA, FLNA, RPL18A, BMS1, SRP14, HABP2, RPS18, SERPING1, SERPINF1, MYL6, HLA-C, NGDN, CHERP, ANPEP, CACNA2D1, RPL8, RUVBL1, FHL2, ATP6V1A, ETFA, EIF5B, RPL7A, CCDC71, RPS4X, PAPSS2, SAP18, MAGED1, MRPS5, HSD17B12, PFN2, PML, SFRP1, PDIA3, PFN1, NPM1, NOL7, RPL21, ELOA, RAB2A, RRP1, MAGED2, CTNND1, MTA2, PPIA, NOP16, NACA, KRR1, PPIB, LOX, MCCC1, XPC, RPLP1, THBS1, DDX24, KHDRBS3, CETN2, RPS2, CRNKL1, SSRP1, YWHAZ, INCENP, HDAC2, MYOF, SMARCB1, DSTN, ZNF668, STK24, SEPTIN9, CAPZA1, IARS1, HSPD1, SMARCA4, WDR12, DCAF13, SNRPD3, TARDBP, RPS3, PUF60, CD59, ATP2A2, RAP1B, LLPH, SERPINF2, ANXA2, SUGP2, MYL12B, CFL1, SDAD1, UBN1, SHMT2, ESYT1, H1-5, BCAS2, KRT14, ACTN1, ACTC1, RBFOX2, ATAD3A, SRRM2, HBA2, LRRC59, BAZ1B, FBLN1, RPS11, SRSF5, ARPC2, BRIX1, RAB14, GNG12, NAP1L1, CLEC3B, CHMP2A, RAB32, EIF4A3, ALDH7A1, ACTB, DDB1, SUCLA2, BAG2, HADHA, UACA, LACTB, PRDX1, RPS27A, INA, F2, RPS4Y1, RPL19, RPL9, EHD2, GAR1, AQR, VCAN, GTPBP4, LASP1, RFC3, RABL6, RPS26, NUP93, AURKB, FAM120A, DNAJA1, WDR75, VIM, SRSF3, H1-2, KRT9, RPS13, WDR36, PTGES3, RPS9, SPTAN1, TSR1, HSPA5, PC, RPS10, ATL3, PPFIBP1, CEBPZ, TUBA1C, PCBP2, WDR46, FASN, CANX, EGFR, RPS8, FAM111A, CNP, ARID2, GPNMB, PSMC4, ACTN4, DEK, ARPC4, ACACA, EHD1, GREM1, SNRPE, ZNF512, VPS35, ZNF800, TUBAL3, RBM25, COL12A1, FBN1, NOP14, RPS3A, MAP1B, PRPF19, DKC1, NOP56, RPL28, RBM8A, RPS15, RPL5, PCBP1, RSL1D1, MYO1C, RPL34, CALM1, RBM28, MRPS15, EEF1A1, IMMT, DDX23, NQO1, RAB1B, PNN, TLN1, BOP1, CIT, RACGAP1, ITGB1, IQGAP1, AP3B1, DDX56, PZP, GPX8, ARL6IP4, CHD1, POLDIP2, CAVIN1, CLTC, TRIM28, KRT6A, RPL17, AP2M1, TFPI2, MAK16, PWP2, ACTR2, RPS7, TOP1, CHMP4B, PTGS1, RPL7, IDH3A, GAPDH, CAV1, RPF2, RAB13, MYO1B, DECR1, LGALS3, CAPN2, HNRNPH2, GSTK1, COL3A1, EMD, EIF6, DDOST, PUM3, BUD13, SSBP1, ITIH2, RRP15, RPS17, SPOUT1, HTRA1, WDR1, EEF1G, ATAD2, DDX27, YWHAE, SERPINH1, PLRG1, GNL2, NOL9, PGAM1, TUFM, CALR, TRA2A, RRP8, TUBA1A, TPM3, RPL4, SUPT16H, SRSF6, CTSB, PES1, H1-0, CDCA8, NKAP, LOXL2, NSA2, SNRNP40, BCL7A, EMILIN1, GNAI2, RPL13A, SP100, SNRPD1, GLS, UBTF, SEC22B, H3C1, CCT8, RPL12, SMARCC2, EIF3B, LMO7, PRSS23, LMNB2, ANXA5, THRAP3, SNRNP200, UTP11, GNL3, HSPA8, TRIP12, ATP5F1A, RRBP1, HLA-A, HYOU1, RPL38, CLINT1, FGF2, HNRNPH1, SRP9, H2AC11, NHP2, DDX3X, MYL9, PPAN, DDX5, FLOT1, HSP90AB1, IMP3, XAB2, AP3S1, CCT2, PCCB, ENO1, COPB1, PRPF3, HNRNPU, EIF2S3, RPL36AL, FN1, SUB1, HSPA9, RPS20, ITGA2, PPP1CC, TNC, RPS14, RPL11, PHIP, KIF23, RPLP2, P4HA1, HSD17B4, BAZ2A, DDX54, KRT78, SMARCA1, KPNB1, RAC2, GZF1, PPIG, SDCBP, NOL11, MLF2, PHRF1, CDC5L, CORO1B, COPG1, DDX46, AHNAK2, CCDC137, C3, SP110, CCDC144A, G6PD, MAP2, U2AF2, RPL37A, ARF3, SNW1, UTP14A, RPS27, PRDX4, RRP1B, SUMO2, ARPC1B, UTP15, HADHB, RMP64, LPXN, UTP6, CBX5, DARS1, RPL13, RPS12, A2M, HNRNPK, RAB11A, P4HB, CENPC, BRD7, XRCC6, DLST, RPL23, NIBAN2, RPS16, ANP32E, ETHE1, SNX1, KRT2, ABCF1, SLC25A5, RPL29, SREK1, RPS24, CRABP2, ACLY, VCP, PABPC4, DDX18, SNRPF, DHX37, PPIL1, TNFRSF1B, STT3B, U2SURP, YWHAB, HNRNPM, NOC3L, LAS1L, SEPTIN11, ACTR3, H2AC21, ATRX, FLNB, SLC25A6, SRP72, ATP2B4, POLR1G, RPL32, AKAP17A, MACROH2A1, COL6A2, ANXA1, TJP2, TRIOBP, LDHB, MVP, DDX10, RSL24D1, RACK1, RHOC, RBBP4, PDHB, GLYR1, H1-3, H2AZ1, RBM14, POP1, SURF6, TOR4A, HSPA1A, RPL10A, GART, MPHOSPH10, SLC25A3, DDX31, FBL, ERH, ARL8B, EIF4A1, RPL3, TPT1, SERPINE1, SND1, RPF1, TGFBI, MYH7B, IMP4, AHCTF1, KANK2, MSN, SUMO1, SMARCE1, RPL36, FDXR, TOP2B, MKI67, FAP, NAT10, ABI3BP, IARS2, MRPL24, TUBB6, LTBP1, SRRM1, MGST3, SRP68, RPL14, SLC25A1, DNTTIP2, MYBBP1A, CAMK2D, KRI1, VAT1, RPL31, GBE1, COL1A2, MACROH2A2, RPL6, TPI1, CGAS, COPA, UTP4, RPL35, RAD23B, ECHS1, KRT10, RIOX1, PRPF38A, EIF5A, FUBP3, RUVBL2, SENP3, RPL27A, DAXX, ZC3H4, SCCPDH, NES, NOP53, LRP1, TEX10, RPS25, FTSJ3, NUMA1, SH3GL1, RPL23A, RAB18, ODF2, RPL15, WDR18, EEF2, PDCD6IP, SNU13, HNRNPF, SON, RBM22, FLOT2, AHNAK, RCL1, ALDH18A1, RPL39, AEBP1, RPL22, GNB2, DYNLL1, COL6A3, ERLIN2, COL1A1, CLIC1, TCOF1, FKBP10, RCN2, CS, TMA16, RAB5C, RBM39, RPSA, TIMP3, POTEE, RPL35A, YWHAQ, CAPZB, SRSF11, NUCLEOLIN, CALU, ATP5F1C, SERPINE2, CBX3, DES, TBL3, RPS27L, AP3M1, CD44, FLNC, EBNA1BP2, CCN2, DHX15, MCCC2, HP1BP3, TERT, ANXA6, HNRNPC, BCLAF1, PRPF8, CBR1, THY1, HNRNPUL1, HDLBP, WDR43, PELP1, VTN, TMEM43, RAB10, RAB7A, RPS6, ETFB, SYNM, MFAP1, ITIH3, RPS5, MAGOHB, COL5A1, RPL26L1, SRSF4, SNRPB, HSPG2, PDGFRB, HSD17B10, SUN2, SNRPD2, PFKP, PLEC, BST1, RAN, DDX50, SPATS2L, NIFK, LARP7, TOP2A, PCCA, FLT1, CCN1, EEF1D, HSPB1, RPN1, GANAB, SLIT2, FARP1, CORO1C, LTBP2, CCDC71L, PLOD2, ALB, KRT1, NOP58, RPL18, MAP4, TRIM25, COL6A1, RARS1, SCP2, MYH9, BANF1, CDC42, HSP90B1, RTL8C, ACTG1, STAT1, PRPF40A, MME, RPL27, SLTM, ARPC5, YBX1, FAM111B, FTL, ARGLU1, PRP4K, MYO5A, KIF5B, PRKAA1, UBA1, KRT74, RRP9, OAT, PARD6A, SCIN, H2BC5, EFTUD2, ACADVL, MECP2, UGDH, HSP90AA1, HYDIN, TUBB4B, IGF2BP3, LRPPRC, PRPF31, PRDX5, PPHLN1, ARF6, FRG1, H1-4, KRT5, RBBP6, H4C1, FSCN1, ARF4, GPC1, RPLP0, RPL30, POP4, RNH1, PBRM1, CTSK, COL16A1, H3-7, ATP5F1B, LDHA, MAP7D1, PABPC1, GLUD1, CD109, ARHGDIA, PTPN14, SRSF7, UTP18, AP2B1, CAVIN3, ERCC6, S100A6, CYB5R3, HEATR1, MRPS25, SERPINC1, CMSS1, CLIC4, CKAP4, PHF10, CDC40, RPL24, CDK11B, ARPC3, DDX21, GRN, NRP1, ASPH, ACIN1, RRS1, NOC4L, SMARCA2, RPS15A
Column: mmc1.xlsx-Experiment_2_HGF_NT_HA_Ab_spc-PreyGene

Genes (754): CALR, SRP72, MSN, CNP, NSA2, LGALS3, TOP2A, DYNC1H1, H1-2, CLIC1, PRDX4, RPS23, P4HA1, RPS12, PGAM1, HSD17B4, PRPF8, SDAD1, YWHAQ, GREM1, PKM, HYDIN, PFKP, CS, NOP56, PES1, KRT5, KPNB1, MAK16, GNL2, H2AZ1, SYNM, ARPC3, ZNF668, RARS1, SNW1, DKC1, PZP, SLC25A5, PRDX1, PDCD11, FAM120A, RPS15A, ANXA5, EIF5A, TRIP12, KRR1, TGM2, MATR3, GNB2, CUL4A, RRBP1, HNRNPF, COL1A1, XAB2, BCLAF1, SDCBP, FARP1, NAT10, VCAN, INA, U2AF1, TUBB6, HDAC2, CCDC137, HNRNPM, F2, KIF5B, EMD, BAZ1B, H4C1, KRT9, RPL18, MYOF, ETFA, WDR43, P4HB, TPT1, CDCA8, COL1A2, ATP5F1A, ACTB, TUBB, MCCC1, TUBA1A, U2AF2, HSPG2, SCAF1, HLA-A, CDC40, RPL7A, DDX24, TEX10, ERH, SUMO1, IMP3, ACTN1, DLST, RAN, DDX23, TUBAL3, ANXA6, ATP5F1C, RALY, UBTF, ALB, TUFM, PRPF38A, NOP53, RPL17, RAD23B, RPS18, RPS5, UTP4, RPL5, RRS1, TJP2, GNG12, UGDH, RRP8, RAB32, CCDC71, SUGP2, NIFK, GNAI2, NOP16, FBN1, SEC22B, RBM28, NPM3, AP2B1, THY1, RRP1, BRD7, GPX8, PLCL1, SPATS2, CTSK, SNRPB, ACACA, RPS25, SRSF7, PRDX5, FTSJ3, ITIH2, RPL27A, RBM39, SERPINC1, KRT14, RPS7, RPL22, HSPA8, RPL12, CFL1, NAP1L1, PHRF1, NOL9, AHCTF1, CD59, CETN2, PRPF19, RFC3, RPL35, HSP90AA1, CBX5, SMARCA1, SYNCRIP, LMO7, CAPZA1, UTP11, AURKAIP1, C3, CORO1C, DCAF13, EBNA1BP2, TGFBI, RPL35A, HABP2, VAT1, EIF4A1, CCT2, RPL30, RRP12, GTPBP4, H1-3, UBA1, RPL23, SEPTIN2, PPIG, KRT6A, ARL8B, SRRM1, RBBP6, ARF6, LRRC59, CLIC4, RPS9, PRSS23, LDHB, SMARCA4, ABI3BP, RIOX1, CGAS, DDX39A, NUCLEOLIN, XRCC6, CTSB, KPRP, SNRPD2, CANX, VCP, RRP1B, COPG1, DARS1, TIMP3, SRRM2, EEF1G, FLNC, RPL9, KANK2, STT3B, SP110, DDX21, TUBA1B, ATP2B4, AQR, ARGLU1, AP2M1, EEF1A1, HLA-C, RPL26L1, SMARCC2, OSBPL3, PPHLN1, AKAP17A, RCN2, MYL9, CALM1, SENP3, HNRNPH1, CHMP2A, RAC2, RPL3, ABCF1, H2BC5, SURF6, BST1, MRPS5, RAB2A, NOL7, WDR3, RPS17, ACAT1, RPS3A, SHMT2, RPL29, YWHAB, COL6A3, SH3GL1, RACK1, MLF2, RPS14, WDR75, RPL23A, ESYT1, SRSF5, RNPS1, ETHE1, RPL13A, COPB1, H2AC11, WDR36, MAP1B, GSTK1, EFTUD2, DDX31, H1-0, RAB11A, NGDN, RPF1, PRPF38B, MYL12B, CDK11B, SQSTM1, HSPD1, RAB1B, PRPF3, RPL31, CAV2, RPL27, RPS13, A2M, ENO1, PDHB, SNRPD1, CEBPZ, SNRPE, GANAB, SERPINE1, DNTTIP2, RBBP4, RPS19, AURKB, PABPC1, SLIT2, CAVIN1, RPS3, CYB5R3, TMA16, BAZ2A, PWP2, RCL1, NOC4L, INCENP, MECP2, MFAP1, TOP1, SND1, PSMC4, SNRNP40, LOX, SCP2, LUC7L3, LRPPRC, RBM22, SERPINH1, MAP7D1, SLC25A11, RBM25, FLOT1, GLS, EIF2S3, RPN1, KRT10, FGF2, GBE1, RPS26, EIF5B, RSL24D1, EMILIN1, PTGES3, PPIL4, PDLIM5, RPL10A, YWHAE, THRAP3, BAG2, KRT2, FAP, EHD2, CD109, PAPSS2, RACGAP1, WDR46, RPL24, DDX18, H3C1, UBN1, RBM14, H2AC21, S100A6, TLN1, ITIH3, MKI67, HNRNPC, RPL18A, CMSS1, RPS10, NHP2, LAS1L, PDIA3, ACTN4, CDC5L, PFN1, PBRM1, FKBP10, NOP2, DNAJB6, AP3M1, SON, ARPC5, LOXL2, MYH9, ERLIN2, RPL10, DDX27, RPL37A, ARF3, RAB18, CCDC71L, TUBB3, DDX46, PCBP1, IQGAP1, DECR1, ACLY, H3-7, GSN, GRN, PCDHGC3, RPS6, SUN1, FLOT2, YWHAZ, RPL4, LMNA, SERPING1, KRT86, SUPT16H, ATP6V1A, ATAD3A, UTP18, LLPH, CD44, MACROH2A2, ACTR3, RPLP0, FBL, RAP1B, PRPF31, ZNF512, RPL19, VPS35, TRA2A, PELP1, ETFB, GPC1, CCNL1, CKAP4, RNH1, AEBP1, HNRNPK, PHF10, PTGS1, HSPA9, ATP5F1B, ARHGDIA, DDX54, AHNAK2, SERPINF1, CCN1, FLNA, SREK1, AP3S1, H1-5, PDGFRB, RPS20, ACTR2, SNRPD3, HNRNPH2, PCBP2, EEF1D, AHNAK, TNC, AP3D1, RPL11, GPNMB, NUMA1, GAR1, FAM111B, RPL39, PDCD6IP, SMARCE1, TAF6, RPL13, FBN2, RPL34, BUD13, MRPS15, TUBB4B, WDR74, H1-4, RPSA, FN1, ASPH, HEATR1, GPATCH8, CRABP2, SPOUT1, IMP4, PPIB, ALDH18A1, UTP14A, XRCC5, HNRNPU, HSD17B12, RPF2, CCT3, HP1BP3, GNL3, ARPC1B, ITGB1, DDX5, ARPC4, FAM111A, HADHA, POTEE, FSCN1, RPS4Y1, SMARCA2, HSPB1, DAXX, RPL21, FDXR, PPIL1, TUSC3, TCP1, TFPI2, MTA2, NOP14, RABL6, EIF6, AP3B1, RPL6, ARF4, GLUD1, RHOC, RPL28, RPL36, SNRNP200, RPL38, CDC42, U2SURP, CLTC, EIF3B, PML, SP100, HADHB, CHMP4B, ATP2A2, FLT1, ARPC2, FTL, SRP9, MRPL24, MAGED2, RTL8C, RMP64, DDOST, ARID2, ECHS1, MACROH2A1, UTP15, GZF1, SRSF11, WDR12, MYO1B, TMEM43, THBS1, ACIN1, SLC25A6, FUBP3, PPIA, SRP14, MAGT1, NOL10, TBC1D2B, SRP68, EHD1, RPS2, DSTN, TCOF1, ANXA1, CRNKL1, OAT, RPS27, SEPTIN11, SFRP1, G6PD, UTP6, CHERP, GLYR1, SNU13, DHX37, KRI1, MYBBP1A, PNN, RPS11, KHDRBS3, FASN, DYNLL1, DDX56, ACTG1, BOP1, PLOD2, TPI1, EIF4A3, COPA, S100A4, UTP3, VIM, ARL6IP4, PHIP, RPLP2, SUB1, DDX50, RPS15, IMMT, PFN2, PUM3, RAB10, SMARCA5, KRT1, CBR1, RPL7L1, RRP9, CAV1, PCCB, CBX3, IARS1, CCN2, AHSG, HDLBP, RPL8, NT5E, BZW1, PUF60, CACNA2D1, BCAS2, RSL1D1, SMARCC1, VTN, LDHA, ERCC6, FBLN1, TBL3, SAP18, RPS27A, HTRA1, NIBAN2, RPS27L, RPS8, ALDH7A1, PC, TRIOBP, PLRG1, COL12A1, H2AC4, RPL15, RPS4X, ANP32E, POP1, POP4, NOC3L, RPL14, DEK, CAPZB, GAPDH, PABPC4, SUN2, TOR4A, NQO1, APRT, CAMK2D, RPL36AL, SNRPF, RAB13, NUP93, EGFR, RUVBL1, HSPA1A, NOL11, PRPF40A, HSPA5, BRIX1, MYL6, RPLP1, WDR18, MAGOHB, LARP7, COL6A2, RPL7, SLC25A3, BANF1, DDX3X, BMS1, IARS2, CAVIN3, KMT2A, IDH3A, LRP1, CALU, SERPINE2, PRP4K, DHX15, ACTL6A, NPM1, ACTC1, ANPEP, DDB1, PLEC, LTBP2, TUBA1C, NRP1, SRSF6, RRP15, PPP1CC, LMNB2, ACADVL, PCCA, TERT, CLINT1, SPATS2L, TOP2B, HYOU1, HSP90AB1, FHL2, ATL3, NOP58, YBX1, MCCC2, EEF2, COL3A1, LGALS1, KIF23, NES, MPHOSPH10, XPC, SMARCB1, SSBP1, ZNF800, CAPN2, DES, ELOA, MAP4, MYO1C, COL6A1, RAB7A, CLEC3B, MYO5A, RPS16, ANXA2, PPAN, RAB14, SSRP1, MVP, RPS24, WDR1, TARDBP, SRSF3, MME, SLTM, BCL7A, HSP90B1, STAT1, RAB5C, CHD1, SUMO2, RPL32, NOC2L, SMC1A, CENPC, HBA2, TSR1
Column: mmc1.xlsx-Experiment_2_HGF_NT_HA_Ab_int-PreyGene

Genes (1173): MCCC2, ABCF1, DHX30, CEP78, LONP1, SNW1, CNP, MRPS22, COL12A1, FUS, RNH1, EXOC2, HSP90AB1, AHCTF1, XRCC6, LMNB1, RPL36A, EIF2S2, POP4, IDH3A, NOP14, RBM17, PDHA1, DDX39A, ATAD3B, HSD17B10, USP9X, MOGS, SRSF4, UPF1, TRAF6, TUBB6, FASN, ZBTB11, GZF1, AIMP1, SUB1, COLGALT1, MTDH, HHIP, TMX1, SPOUT1, DYNLL1, ATAD5, NRP1, ARHGEF2, HSD17B12, RSBN1, RRP12, UTP3, DARS1, GIMAP1, PRPF6, PRPF31, COPA, DDX55, KRT17, SERPING1, KPNA2, PHB1, LAMP1, DDX21, UBN1, RPS18, DDX60L, IARS1, EED, TPM3, SNRPF, NSA2, IMPDH2, RPS11, BACC1, RPS8, SURF4, COPG1, LTV1, TOMM70, RFC1, DDX56, EXOC4, PARP2, DPYSL3, REXO4, NUP93, TPM4, TRIM28, ATAD3A, SYN1, SUPT16H, NOS3, RPL23, SLC25A1, RAB11A, RRBP1, RPL10A, IKBIP, KRI1, RPL22L1, C1QTNF3, NOP16, MYH14, MT-CO2, TLN1, UMPS, RBBP7, MRPS15, SEC23A, FAU, SPTLC1, TSPO, HMGA1, ECH1, DHX15, RAI1, MDH2, AP3D1, CCDC12, SAMM50, ECE1, KAT7, PSMC5, LMNA, PPIL1, EPB41L3, CTNND1, ARMCX1, CMSS1, TCP1, RNPS1, RPL38, VDAC2, IMP3, RASIP1, HIRA, SMARCA1, ELAVL1, PFKP, POR, EFTUD2, CWC22, RPL27, SRSF3, PABPC4, HSP90AA1, SP100, NGDN, RBM39, ZYX, RPS19, CAVIN3, RPL19, APOB, KRT7, EIF5B, MEAF6, RPL30, CCDC47, CENPV, DNTTIP2, CAAP1, ATRX, SUMO1, RPL13, EXOSC10, ITSN1, RPS27, PLOD2, DBN1, MTCH2, NPM1, CORO1C, RPL22, MATR3, EIF4G1, RASA3, LRRC59, ANP32E, NIPSNAP2, RRP9, UTP15, MRPS17, UPF2, MYL6, NOP53, EHD3, RAP1B, HNRNPC, FBLIM1, SLC25A5, UTP20, SMARCA4, PABPC1, NSD2, ESF1, H3C1, ZCCHC17, RPS10, PCCB, KRT5, ACTG1, SNRPB, SLC25A3, TOM1, EIF6, CDK11B, HNRNPM, ACO1, PDIA3, ALDH7A1, PHIP, MKI67, SUCLG2, DYNC1H1, KRT2, EIF2S3, CCDC137, SNRNP200, NUP188, TARDBP, TRIM25, ERCC6, GPATCH1, PSMD7, RBMX2, HNRNPH1, MPST, TRMT10C, BAG6, NES, PSIP1, ITGB1, MYO1E, TMEM214, H2AZ1, PPIG, POLR2B, KRT9, ZDHHC13, DDX23, SEC61A1, MRPL38, NOC4L, CDC42, PTGES3, KRT8, MRPL43, FLNC, H3-7, USP36, PNN, RPL13A, TEX10, SEC13, MRPS34, CCT3, RPS19BP1, RPF1, TUBB2A, CSDE1, CWC25, DHX37, GART, EIF4G2, RSBN1L, MVP, RPS27A, SUN1, GRWD1, H1-3, DDX41, RCL1, CPSF1, RPS24, AKAP17A, AHNAK, MTHFD1L, ACIN1, AIMP2, RPL39, SRP68, CTBP2, KIF23, HMOX2, SPTAN1, ACAT1, PRP4K, SUN2, CLTC, RPL7, ECHS1, RPL18, PLRG1, CAV2, CTNNB1, SNRPD1, DDX54, LAMC1, EIF3F, MRPL24, CAPZA1, SMARCC1, C1orf35, HTRA1, RANBP2, PTPN1, RPL23A, PSMC2, RMP64, NOL11, CCT8, RALY, XPC, PCBP1, RPS12, SQSTM1, RPL37A, EEF1A1, PCDH1, NAT10, MAGOH, RUVBL1, ACSL3, MACROH2A1, SMARCD2, BAZ2A, GBF1, EWSR1, MTA2, YBX1, ATP1A1, CCN1, UTP18, HSPA5, KRT13, RPLP1, YES1, XAB2, ILF2, REPIN1, KRT1, CHCHD3, LOXL2, KRT16, MAPK3, CBX5, ABCF2, FAM111B, EIF3I, RPS15, RPL10, BRD7, SMARCE1, LAMTOR4, MPHOSPH10, NOL10, GSN, CANX, HNRNPL, GOLGA2, CETN2, H2AC4, PECAM1, ATP5F1A, NT5DC2, SUZ12, PRXL2A, GNL3, ACLY, RPL7L1, BUD13, BCAS2, CAPZB, HNRNPK, H1-0, ARF3, NOL9, IDH2, RPL18A, MYO5A, PSMC3, MYO1D, EEF2, MAP7D1, PHGDH, FKBP8, DDOST, SHMT2, SNAP23, FBL, LUC7L2, RPS27L, SMTN, SNRPD2, CLINT1, RPS2, MCAM, AP3M1, RPS13, MRPL33, HLA-A, PLEC, CASP8AP2, EHD2, DDB1, EHD4, TACO1, RPL24, SEC63, ALG1, IMMT, RPL9, RSL1D1, STT3B, RAB10, RPL6, DPYSL2, GCN1, POLR2A, TSPYL1, TOP2B, RBM25, FLNA, ACTN4, CD93, RPL17, RPS17, APRT, NDUFS7, SPTBN1, RPN2, ARPC4, VCP, CTNNA1, SCAF1, RELA, MCCC1, MYH9, H1-5, GIMAP8, WARS1, CLPX, CCDC71, PGAM5, LLPH, NIFK, RPS9, PRPF8, CFL1, YWHAG, ENG, ESYT2, GANAB, KHSRP, HNRNPUL1, ARL8B, RPS20, FLNB, TIE1, CHD3, TAF5, MYH10, GIMAP4, CHD4, CD9, RPS26, HSPA8, ACTBL2, RPLP0, SUCLA2, PITRM1, TXNDC5, TRIM45, RPS7, ZNF280C, GPX1, NOM1, PPIE, UTP6, APOC3, CMPK1, LRRC47, KRT10, H1-1, HSD17B4, ALB, RPL5, MYO1B, PC, DYNC1LI1, NOP2, SRP14, ITPR3, GLS, TOP2A, MTA1, RHOA, TXLNA, MACF1, MTHFD2, NSF, H2AC11, STAT3, MAP4, BCAP31, PYCR1, DPM1, EIF3M, CD44, PES1, RBBP6, DDX3X, KRT18, PSMD2, CERS2, MRPS25, ACACA, OAT, S100A11, RUVBL2, DDX24, SYNM, ARHGAP18, PSMD3, AURKB, ZNF326, SURF6, EIF4A3, ARGLU1, RPS3A, EEF1G, KRT6A, G6PD, TINAGL1, BAZ1B, PGRMC2, HYOU1, F5, LDHA, HADHB, MAGED2, PHF14, MRPS28, UTP14A, SUCLG1, HNRNPA3, CCN2, ESYT1, CD109, CCT6A, SYN2, ZNF668, TBL3, KPNA6, EPHA2, SULF1, RBM28, SRPRB, STAB1, PYGB, HNRNPUL2, PAK1IP1, CPT1A, ARPC3, SERPINC1, AP2M1, MAP4K4, SRSF2, CAPRIN1, ANXA2, WDR3, COL4A1, NOP58, AGPS, DEK, NOP56, RPL32, ILF3, TMPO, GTPBP4, SNRPE, AP3S1, ELMO3, GAPDH, GSTK1, PRPF38A, MRPS23, SREK1, SND1, NOL6, FCF1, RAC1, ACOT9, FRG1, HNRNPAB, STX12, CRNKL1, SUMF2, SGO1, MRPL4, VDAC1, SCCPDH, SFPQ, NUP43, ACADVL, PSMD6, ACTB, AKAP8L, TJP1, RABL6, MMP1, PRMT1, CHD2, DCAF13, CHMP4B, DNAJC13, VTN, LASP1, VKORC1, CALU, EIF4A1, PARP1, SCP2, H1-4, RAB5C, HBA2, IQGAP1, GFM1, ZNF800, SRRM2, MRPS5, SF3B2, YWHAE, RPS4X, RBM4B, PSMD5, HNRNPR, TIA1, TMX3, SERPINE1, MSN, PPFIBP1, PRKAR1A, CS, DKC1, RAB2A, AEBP1, SNRPD3, UBA1, KRR1, HNRNPF, PELP1, MSH6, ARL6IP4, VIM, HSPE1, RBM22, RFC4, CDC5L, RPS15A, DEFA1, PSMD1, H1-2, STRAP, TUBA1A, WASHC4, FAM111A, PCBP2, AHCY, IFI16, BBX, RO60, ARID2, ARPC2, TUBA1B, GOLGB1, LGALS1, MAGT1, SERBP1, RSL24D1, ODAD1, RAB14, HNRNPU, DDX17, SMC1A, KIF1C, NUP107, SMARCA2, DYSF, PWP2, FDXR, G3BP2, CHD6, BRD4, TRIOBP, AHNAK2, NUP98, SVIL, PML, DECR1, ITPRID2, RACK1, POP1, IQGAP3, YWHAZ, CKAP4, FUBP1, CDK1, PDHB, ARHGDIA, SEC23IP, COL18A1, SRSF11, ACO2, ASPH, MBNL2, LTBP2, NOC2L, BRD1, ILK, UFL1, PTRH2, DDX50, HNRNPA0, RPL14, RPL11, CEBPZ, CAD, HSPA9, BOP1, NIPSNAP1, FAR2, EMD, ITGA2, SLTM, PRDX5, NKTR, PROCR, SEC31A, DES, GNAQ, HP1BP3, DNAJA1, BZW1, DLST, MMRN1, BCLAF1, TMOD3, TMEM109, NONO, EIF5A, PUM3, WDR43, RTN4, PRKAR2A, RARS1, COX4I1, COPB2, DOCK4, ACSL4, SRSF9, TUBAL3, MGST3, WDR74, SLC30A7, HEATR1, ZNF512, ACTC1, MYOF, NUP54, RPL3, FAM120A, TAF4, RPS3, CHD9, PRKDC, ACTN1, RPS23, JUP, PPHLN1, SMARCD1, HSPB1, RFC5, KIF5B, GAPDHS, RAB13, ARL6IP5, CLIC1, RAB18, SLC25A11, ITGA5, RBM12, ASH1L, COPB1, RIOX1, F10, S100A10, F2, BCAP29, PHF10, NHP2, ARPC1B, ISY1, ATP5F1B, PSMC4, RPS6, LAMB1, LBR, MRPS16, SEPTIN7, RPL7A, U2AF1, DNM1L, CCT2, RRP1, HDAC1, NKAP, DHX9, DDX46, PSMC6, AATF, RHOC, UTP11, HSPD1, RPL36, PFN1, ACTL6A, RRP8, NOL7, PSMD12, RBMX, CENPC, AHCYL1, SEPTIN2, CAVIN2, CALM1, PPP1CB, KRT19, RPL35, SP110, MYL12B, SNU13, SRSF5, UTP23, RPL21, SLC38A9, PSMD13, LMNB2, DDX5, CAPN2, DDX27, MAPRE2, RPL27A, FADS2, PUF60, RPL29, FXR1, COL5A1, RPS14, SYNCRIP, NUP35, HADHA, AURKAIP1, GPATCH4, U2SURP, ATL3, PRDX2, RRS1, G3BP1, SRRM1, PRDX1, PSMC1, CAVIN1, RPL8, EXOC1, MCM7, SHROOM3, CPT2, ATP6V1A, TST, ALDOA, CD59, SMARCA5, FMNL3, RPL12, RPL35A, PLXND1, APMAP, RBM14, UCHL1, CCT5, TMA16, RRP1B, FARP1, RRP15, IGF2BP2, MLF2, LPCAT2, TCOF1, H2AC21, SSRP1, PRKRA, GNL2, PPIA, RPL4, PRPSAP2, SF3B1, VWF, TMEM43, CCT4, RP9, PDCD11, RPL10L, MYO6, SEPTIN11, CYP51A1, STT3A, WDR46, TTF1, ATP5F1C, QARS1, LCOR, SNRPA1, LDHB, RALA, SRP72, NACA, RAN, MCM3, PLPBP, POLR1G, RAB7A, RPL31, ANXA1, CYB5R3, RAB1B, NOP10, CLIC4, ARHGEF1, BLM, ARF4, UTP4, ECI2, NAP1L1, MYO9B, HNRNPA1, EEF1D, UBAP2L, RAF1, CAV1, RDH11, ABT1, H2BC5, PKM, DDX10, SLC25A6, BAZ1A, HSPA1L, PRPF19, KMT2A, EEF1B2, RFC3, SEC22B, TRA2A, SACM1L, EDC4, HNRNPD, ELOC, SNRNP40, SRP9, SPATS2L, MYBBP1A, CRIP2, PNPLA6, NUSAP1, GAR1, PPAN, TUBA1C, PRPF40A, PDLIM5, BRD9, DDX18, RPF2, RPL26, VDAC3, ATP2B1, THBS1, GATAD2B, QKI, MAK16, SF3B3, RPN1, PSMD11, ACTR2, STAU2, PFKM, PAK2, ETFA, EIF3CL, CCDC71L, EIF3A, CHAMP1, RAB32, SNRNP70, RPL36AL, CHERP, ATP5PO, MAP1B, GC, EIF3B, NUMA1, TUBB4B, BMS1, TSR1, H4C1, RPSA, FN1, UBTF, RPL34, ADAR, ALDH2, RPL28, FNDC3B, PSMD14, U2AF2, PBRM1, ACADM, EPRS1, DDX52, RPL15, IGF2BP3, IMP4, ITPR2, HSP90B1, LAS1L, PLOD1, SERPINH1, REST, GARS1, ISG20L2, NDUFA6, HNRNPH2, ELOA, POLR1E, DIMT1, ATF6B, RAE1, SON, LYAR, COPS4, DDX31, DPY30, P4HB, NSDHL, EZH2, EEF1E1, NUP133, COL4A2, DTYMK, KRT14, SRPK1, NUP205, IGF2BP1, MRPL37, PGK1, RFC2, WDR36, GJA1, RPLP2, SSR1, PINX1, NUP155, HDAC2, CPNE1, TUBB3, CCDC86, TUFM, HDLBP, RPS16, RPS25, RACGAP1, CDCA8, LRPPRC, ALDH18A1, VPS51, CCT7, WDR75, NUCLEOLIN, CDC40, RPS5, DLAT, PLXNA2, CACYBP, FDFT1, VASP, HNRNPH3, COMT, MAD1L1, MRPS18B, NOC3L, SENP3, KNOP1, PTBP1, ERH, LIMS1, TOP1, PPIB, WDR12, RAD23B, DTX3L, KHDRBS1, TUBB, CALR, SDAD1, KCTD12, SDCBP, KRT73, ATP2A2, DMPK, SNRPA, DYNC1I2, CNDP2, PCCA, ACTR3, WDR18, PHB2, FTSJ3, AQR, CBX3, RTCB, NSD1, CDK13, PXDN, DNM2, CDH5, MRPL15, ETFB, RBBP4, DHCR7, EBNA1BP2, MMRN2, TGM2, GNAI2, GLYR1, BRIX1, HNRNPA2B1, GRSF1, ERLIN2, ODF2, MYO1C, TPR, DSTN, CDC50A, DAXX, DNAJC9, CTCF, XRCC5, THRAP3, FUBP3, PRSS23, SRPRA, MECP2, BANF1, RCN2, HSPG2, H1-10, SMARCB1, RBM8A, SMARCC2, INCENP, TRIP12, SRSF6, LMAN1
Column: mmc1.xlsx-Experiment_2_HUVE_NT_HA_Ab_spc-PreyGene

Genes (1064): MEAF6, MMRN1, MCAM, PSMC1, HSP90AB1, COL5A1, CBX5, NOP56, BUD13, TST, BRD7, EIF3I, CCT7, PCBP1, DAXX, SHMT2, EIF4G2, PRKAR2A, CHD3, FARP1, TUBB4B, EPRS1, CCT2, HSPB1, FBL, CAVIN2, RPL10A, RBM22, TARDBP, CHD2, EEF1E1, RPS2, MRPL33, TMEM214, DPYSL2, PRDX2, EIF3B, EHD3, SNRPD3, SLC25A11, LBR, SNU13, H1-3, SPOUT1, DLST, TSPO, PPFIBP1, RAN, NUP205, THBS1, PARP1, TIA1, HNRNPC, PSIP1, PPIL4, ZNF326, RAB2A, GNB2, PBRM1, ELOC, CETN2, MACF1, H2AC11, ZDHHC13, RPS5, H4C1, ECE1, MAPRE2, SUZ12, NOP16, FKBP8, SMARCD2, HNRNPH1, S100A11, AATF, SND1, PPAN, PLEC, RABL6, MTCH2, PELP1, FUBP1, NOC4L, H2AC4, COPA, RPS19BP1, LAS1L, POLR1G, TOP2B, SON, MYH9, HDLBP, RBM39, F5, HADHB, ACLY, COX4I1, SPTBN1, RPL23, KRT13, SDAD1, MYBBP1A, TCP1, ZYX, RUVBL2, ISG20L2, SNRNP200, PTRH2, RPL36AL, RPS3A, PAPSS1, MYO1C, EXOSC10, GPATCH1, CRNKL1, CANX, RPS15A, RPL23A, SNRPE, RANBP2, EIF5B, DHCR7, DDOST, TRA2A, DEK, DYNC1H1, NOP58, RCN2, DECR1, PRPF31, DHX9, ACO2, PFN1, DDX31, RBBP4, NAP1L1, H1-5, FDXR, ITGB1, MRPL24, EIF3A, DDX50, HSPA9, ALB, RPS20, CEBPZ, BRIX1, ATP6V1A, SQSTM1, ALDH2, PDIA3, MAK16, SEC63, POLR2A, RPS6, SRSF5, HDAC1, RPS17, RAB18, ATP5F1A, KRT1, EIF4A1, CCT3, KMT2A, SNRNP70, RSL24D1, SRP68, H1-4, EEF1G, MAP4K4, RBMX, RPL14, AGPS, HTRA1, ACADVL, RPL15, PC, AHCTF1, RPL30, ZCCHC17, TUBB2A, DDX56, APRT, RPLP1, TOP2A, RBM28, MCCC2, CD93, SCAF1, DPY30, RPS25, HNRNPR, DDX21, KRT2, MMP1, RALY, NSF, HNRNPM, RPL6, PHB2, GOLGB1, PLCL1, RPL28, PABPC1, DDX52, PLRG1, RPL37A, STT3A, ABCF1, RBMX2, NSA2, BAZ1B, ACOT9, HEATR1, DARS1, LGALS1, SMARCE1, CAV1, MECP2, RPS4X, EIF2S3, MYL6, RPS27, RSBN1, PRSS23, G6PD, LMNB1, MBNL2, H3C1, APOB, CEP78, RAB14, RFC1, VIM, POLR2B, MRPS18B, NUSAP1, RARS1, NIFK, GIMAP1, VCP, ECHS1, SRRM1, LCOR, DYNLL1, EEF1B2, SMARCA1, SEPTIN11, SMARCD1, ZNF280C, EEF2, ECI2, HNRNPAB, ACTR2, ITPR2, FADS2, ERCC6, RPL7A, PTBP1, RUVBL1, CTNNB1, AHCYL1, SYN1, H1-1, CDC40, PLPBP, NES, VTN, SNRPD1, RPL22, KRR1, POP4, PPIE, AKAP17A, RPL17, SPTAN1, RCL1, ADAR, AP3S1, CDC5L, KRI1, PTPN1, H1-2, DDX46, DHX37, CDC42, AURKB, WDR12, ISY1, EEF1D, ARPC3, CDC50A, RTCB, ACTG1, HNRNPA0, KRT10, RRS1, ERH, ARHGDIA, PRKAR1A, MRPL15, COPB1, UTP14A, PYGB, SRPRB, REST, RPL29, UTP23, ILF2, EIF2S2, ATP5F1B, CSDE1, MAGOH, SEC22B, ATP1A1, HBA2, TUBB6, TUFM, CTCF, MAP4, RAB11A, RRP1, SNRPF, PPHLN1, RPL13, PRPF3, SNAP23, PINX1, CHD9, KRT17, ACTB, BACC1, PABPC4, PRDX1, LARP7, RAB1B, AHCY, RPS12, NOM1, PML, INCENP, FUS, BMS1, RFC5, IMP4, NIPSNAP2, GANAB, LMNB2, MTA1, MYO1B, RACK1, ALDH18A1, SUCLG1, CCT4, CWC25, PRPF19, SRSF2, IARS1, SUCLA2, KNOP1, LRRC59, TAF5, MRPS34, TOMM70, FAM111A, TUBA1A, TGM2, RPLP2, WARS1, ACTR1B, RPS27L, TAF4, COL18A1, FASN, GATAD2B, FTSJ3, RAB7A, MMRN2, RRP15, MT-CO2, DDX5, NUP35, RAC1, MCM3, PSMD1, WDR74, MRPS15, ACTN4, RPS14, RPF1, UPF1, UTP11, PCCB, ARHGEF2, KAT7, KPNA6, RPS9, PSMD6, EIF4A3, NOL10, SERPINC1, DCAF13, UPF2, IDH2, PYCR1, NOP53, RPL4, PSMC4, HNRNPF, HNRNPD, TUBA1B, RPS18, BCAP29, RBBP6, SRP14, CYB5R3, ITGA5, RPL10, GFM1, SUN2, CCDC12, FN1, PSMD3, GAPDH, HSPA5, EXOC2, EHD4, ATAD3B, NKAP, RBBP7, RPS26, HMOX2, PARP2, SEC13, EIF4G1, FUBP3, RPL35A, IGF2BP2, CDK1, ESYT1, HSPD1, H1-0, SCCPDH, DDX39A, CCDC137, PDLIM7, PPIA, FLNA, TACO1, CAPRIN1, AHNAK2, LMNA, SEC61A1, H2AC21, F10, VASP, IGF2BP1, EIF5A, PSMC2, RBM4B, HMGA1, KRT9, VDAC1, RPL39, MAT2A, NDUFA10, SRPRA, KRT6A, PPIB, LRPPRC, POP1, NAT10, ABCF2, ATP5F1C, EPB41L3, BAZ1A, COMT, U2SURP, PUF60, RPF2, UCHL1, NIPSNAP1, SRSF4, CHMP4B, CWC22, CAPN2, AP2M1, DYNC1I2, SPATS2L, HIRA, BAZ2A, TRIP12, BLM, ODAD1, MTA2, SENP3, HNRNPUL1, EED, ATRX, EWSR1, SNRPB, SMTN, H2AZ1, BRD9, BAG6, H3-7, ELAVL1, TXNDC5, RPL27A, SUB1, KPNA2, UTP18, UBN1, C1orf35, ERLIN2, CTNND1, MRPS28, SUMO3, SUN1, PCDH1, CHERP, RBM14, SYNCRIP, MCM7, RPL12, RRP1B, ARPC1B, RAI1, CENPV, TMEM43, FAM120A, NOC2L, PKM, BANF1, SSR1, RAB13, GNL3, NPM1, HSPA8, GCN1, KRT14, LLPH, MTHFD2, CALU, ACIN1, SP110, UTP15, HNRNPK, SHROOM3, LONP1, BCAP31, PSMD13, MRPL4, ACSL4, NOL9, DDX3X, PWP2, POR, NSD1, NDUFS7, RPS23, MYH14, RHOC, NKTR, FNDC3B, RPS7, PCBP2, SUMF2, ACAT1, KCTD12, RNH1, AP3M1, SREK1, SUCLG2, KRT18, ARHGAP18, EIF6, EFTUD2, CALR, MYOF, QKI, SF3B1, BRD4, PRKRA, LYAR, PAK2, PDLIM5, ILF3, RPL5, FLNB, RRP12, CCT5, DYNC1LI1, G3BP2, CCDC71, UTP3, MAGED2, REPIN1, PRPF38A, PPIL1, DDX23, PTGES3, XRCC5, ARPC2, DOCK4, LOXL2, RPL9, SNRNP40, RPSA, ANXA2, SAMM50, NUP98, ARF3, TPR, COPG1, KIF23, DDX41, UBAP2L, NONO, ZNF512, HADHA, KRT16, RPL24, YWHAZ, LIMS1, KRT8, AP3D1, RPL31, AEBP1, BBX, SRSF3, MYL12B, RSL1D1, SUMO1, ACSL3, ZNF800, TUBA1C, CLTC, ACTC1, SRSF11, UBTF, TSR1, SMC1A, CMSS1, PRPF40A, GJA1, HNRNPA2B1, CASP8AP2, ACO1, IFI16, RDH11, MAPK3, VWF, HNRNPH2, HSPE1, PRMT1, RPL18A, PES1, PFKP, NOL7, SF3A2, BOP1, CENPC, BZW1, LPCAT2, PPP1CB, GNL2, U2AF1, HSD17B4, RIOX1, CD59, ZBTB11, DNAJC9, PECAM1, PUM3, PRXL2A, PAK1IP1, RFC2, EHD2, CCDC86, MYH10, NHP2, SEC31A, DPYSL3, PSMD11, AIMP1, RRP9, TMX3, EMD, ALG1, ITGA2, ETFA, TOP1, SDCBP, ALDOA, ASPH, RELA, NUP54, BCAS2, FAR2, PDHA1, MVP, FRG1, PHB1, PSMC5, BICRA, HNRNPL, NOP14, SLC25A3, ELOA, RPL13A, RRP8, ODF2, CPT1A, U2AF2, NOL11, SERPINE1, COL4A2, NOC3L, CDK11B, RAD23B, IDH3A, SLC25A1, CLINT1, TMA16, CERS2, SMARCC2, RAF1, EEF1A1, SEPTIN2, MDH2, RASA3, UTP6, TMPO, CCT6A, PSMD7, IGF2BP3, SF3B3, RP9, RPL36A, HSPA1L, EIF3F, TTF1, RPL22L1, USP9X, RTN4, DDX17, MRPS17, CCDC47, DLAT, SNRPD2, STRAP, MPHOSPH10, RAB32, ALDH7A1, RPS13, RBM25, CFL1, SYNM, RPS19, CCN2, MTHFD1L, SERPING1, ACTL6A, HNRNPUL2, SYN2, AKAP8L, G3BP1, HNRNPA3, CAVIN1, HYOU1, CMPK1, DYSF, DDB1, WDR75, CD44, NSD2, SACM1L, CALM1, GBF1, FAM111B, FDFT1, RPL19, GRSF1, SFPQ, SLC25A5, SLIRP, MRPS25, TMOD3, ENG, HP1BP3, MRPL43, LAMP1, RASIP1, EDC4, RAE1, RPL32, RPS8, ARL6IP5, ILK, RNPS1, WDR43, PGAM5, ITPR3, RPS24, ATP2A2, MYO5A, MYO1D, MACROH2A1, BCLAF1, PNN, HNRNPH3, ACADM, RMP64, SRPK1, KRT5, RPL11, ETFB, PRPF8, DDX27, MSN, TRMT10C, DBN1, LAMB1, HSD17B10, MAP1B, ARL6IP4, DNAJC13, RPS11, MCCC1, SSRP1, SPTLC1, PCCA, LAMTOR4, SCP2, SNW1, RPS27A, RPL36, ARF4, RPS3, NUP107, RAB10, RAB5C, CD9, TJP1, CLIC4, CS, COLGALT1, GPX1, SMARCA4, TUBAL3, SMARCC1, COL4A1, RPL18, ACACA, HDAC2, OAT, XAB2, WDR18, NGDN, XRCC6, RFC3, PLOD2, SURF6, IKBIP, RBM17, ARPC4, STAT3, TUBB, TCOF1, RPL7L1, TMEM109, CAPZB, SRP72, CNP, NUP133, ESF1, CHD4, CCT8, ACTR3, PITRM1, NOL6, HNRNPA1, DKC1, CABIN1, DMPK, MAGT1, MRPL38, GLS, NOP2, TPM3, XPC, ACTN1, VDAC2, RPS16, IMPDH2, GIMAP4, CAD, GTPBP4, DDX54, BRD1, ATAD5, PXDN, JUP, UTP4, CAVIN3, PPIG, RPL7, ATL3, NUP93, MKI67, WDR36, TBL3, NUMA1, RAP1B, PFKM, SERBP1, ARGLU1, ESYT2, POLR1E, SERPINH1, DNM2, S100A10, HNRNPU, ASH1L, CAV2, RACGAP1, EPHA2, RPS15, PGK1, RPL35, KRT19, UBA1, KHSRP, RPLP0, ARID2, RPN1, GSN, TIE1, TRIOBP, IQGAP1, PSMD2, TFAM, H2BC5, CAPZA1, CBX3, MATR3, NRP1, RRBP1, TRIM28, STX12, LTBP2, CDH5, RHOA, BCL7A, SEC23IP, TLN1, MRPL37, HSP90AA1, CACYBP, ANXA1, SNRPA, LMAN1, NT5DC2, PRKDC, GNAI2, PRPSAP2, RPL38, PSMD14, DES, SURF4, WDR3, COPB2, TPM4, RALA, PRP4K, SLC30A7, UTP20, GZF1, AURKAIP1, DEFA1, APMAP, SRSF9, APOC3, HSD17B12, RPL34, RPL27, STT3B, EXOC1, LDHB, DDX10, FLNC, CKAP4, EBNA1BP2, PDCD11, PSMD12, HSP90B1, RPL3, PRDX5, SRP9, PHF10, RPL21, SLC25A6, GLYR1, DIMT1, THRAP3, HLA-A, SP100, KIF5B, KRT7, FBLIM1, PRPF6, HHIP, SMARCA5, DDX24, FAU, CORO1C, LDHA, RPS10, SEPTIN7, CTNNA1, DNAJA1, KHDRBS1, TUBB3, YBX1, RBM8A, PSMC6, IMP3, PNPLA6, SRSF6, IMMT, CDCA8, P4HB, NUP155, GSTK1, DNTTIP2, AQR, MYO6, DHX15, NACA, MRPS5, SUPT16H, SRRM2, HSPG2, ATAD3A, MRPS23, RPL26, MAP7D1, PDHB, TEX10, SMARCB1, NUCLEOLIN, RPL8, DDX18, GAR1, MYO9B, H1-10, EIF3CL, CHCHD3, AHNAK, WDR46, NOP10, GPATCH4, CCDC71L
Column: mmc1.xlsx-Experiment_2_HUVE_NT_HA_Ab_int-PreyGene

Paper: PMC12447900 (part 3 of 4)
